Paper: PMC4710658 (part 5 of 7)
Source: Rummagene, which extracts columns of genes from supplementary tables. Genes are given as human symbols even where the study used another organism, and not in the table's order.

Column: 204_2015_1658_MOESM2_ESM.xlsx-Suppl_Table_2_-_Sheet_4-Unnamed_102
Caption: Supplementary material 2 (XLSX 6239 kb)
Genes (12): PECAM1, COLEC12, GDF15, SLC22A15, CLIC5, IFIT3, SNTB1, TNFSF15, KLF4, RGL1, VEGFA, TENM4

Column: 204_2015_1658_MOESM2_ESM.xlsx-Suppl_Table_2_-_Sheet_4-Unnamed_103
Caption: Supplementary material 2 (XLSX 6239 kb)
Genes (12): GRIA1, CADM1, CLIC5, IRAK2, NPAS2, TNFSF15, CD24, SLC7A3, RRAGD, ITGA11, PLAUR, KLF4

Column: 204_2015_1658_MOESM2_ESM.xlsx-Suppl_Table_2_-_Sheet_4-Unnamed_104
Caption: Supplementary material 2 (XLSX 6239 kb)
Genes (12): RRAGD, KCTD16, GDF15, SLC1A1, NTN4, ITGA11, NPAS2, VLDLR, NUPR1, EIF5A2, SLC1A5, PTPRO

Column: 204_2015_1658_MOESM2_ESM.xlsx-Suppl_Table_2_-_Sheet_4-Unnamed_105
Caption: Supplementary material 2 (XLSX 6239 kb)
Genes (11): SLC1A1, ANGPTL4, KLF4, ADGRG1, PENK, NTN4, LGALS3, GDF15, AQP3, ANXA3, VEGFC

Column: 204_2015_1658_MOESM2_ESM.xlsx-Suppl_Table_2_-_Sheet_4-Unnamed_106
Caption: Supplementary material 2 (XLSX 6239 kb)
Genes (11): SSH1, MT2A, PECAM1, IFITM1, ITGA11, PENK, FERMT1, DDIT3, STEAP4, IGFBP3, ANGPTL4

Column: 204_2015_1658_MOESM2_ESM.xlsx-Suppl_Table_2_-_Sheet_4-Unnamed_107
Caption: Supplementary material 2 (XLSX 6239 kb)
Genes (9): RGS20, CADM1, CHI3L1, CEBPB, KLF4, DNER, GAL, IFITM1, NTN4

Column: 204_2015_1658_MOESM2_ESM.xlsx-Suppl_Table_2_-_Sheet_4-Unnamed_108
Caption: Supplementary material 2 (XLSX 6239 kb)
Genes (10): DSG2, ITGA11, GAL, NUPR1, ANGPTL4, HTATIP2, DNER, PLA2G4A, TIPARP, MEDAG

Column: 204_2015_1658_MOESM2_ESM.xlsx-Suppl_Table_2_-_Sheet_4-Unnamed_109
Caption: Supplementary material 2 (XLSX 6239 kb)
Genes (8): CEACAM1, CBS, SLC38A1, DSG2, CLDN11, TFPI2, IFIT2, ANGPTL4

Column: 204_2015_1658_MOESM2_ESM.xlsx-Suppl_Table_2_-_Sheet_4-Unnamed_110
Caption: Supplementary material 2 (XLSX 6239 kb)
Genes (9): ANXA3, PTHLH, DNER, RGL1, SLC38A1, RPS6KA2, AQP3, RHPN2, GREM1

Column: 204_2015_1658_MOESM2_ESM.xlsx-Suppl_Table_2_-_Sheet_4-Unnamed_111
Caption: Supplementary material 2 (XLSX 6239 kb)
Genes (9): DOCK2, DTX3L, RETREG1, IFIT2, GREM1, DDIT3, RORA, SLC1A4, AKAP12

Column: 204_2015_1658_MOESM2_ESM.xlsx-Suppl_Table_2_-_Sheet_4-Unnamed_112
Caption: Supplementary material 2 (XLSX 6239 kb)
Genes (9): CHI3L1, RHPN2, RETREG1, CORO2B, TENM4, DNER, CLDN11, COL5A3, VEGFA

Column: 204_2015_1658_MOESM2_ESM.xlsx-Suppl_Table_2_-_Sheet_4-Unnamed_113
Caption: Supplementary material 2 (XLSX 6239 kb)
Genes (9): AKAP12, PLAUR, IL20RB, IFIT2, HTATIP2, CHAC1, COL5A3, CLIC5, GRIA1

Column: 204_2015_1658_MOESM2_ESM.xlsx-Suppl_Table_2_-_Sheet_4-Unnamed_114
Caption: Supplementary material 2 (XLSX 6239 kb)
Genes (9): VLDLR, CHAC1, CD59, RHPN2, CEACAM1, PTPRO, ENPP5, CYTL1, NPAS2

Column: 204_2015_1658_MOESM2_ESM.xlsx-Suppl_Table_2_-_Sheet_4-Unnamed_115
Caption: Supplementary material 2 (XLSX 6239 kb)
Genes (9): UTP25, GPR68, ADGRG1, CLDN11, AKAP12, VEGFC, SECTM1, RGL1, CYTL1

Column: 204_2015_1658_MOESM2_ESM.xlsx-Suppl_Table_2_-_Sheet_4-Unnamed_116
Caption: Supplementary material 2 (XLSX 6239 kb)
Genes (8): COLEC12, SLC1A4, IFIT3, IGFBP3, IL20RB, MT2A, PENK, UTP25

Column: 204_2015_1658_MOESM2_ESM.xlsx-Suppl_Table_2_-_Sheet_4-Unnamed_117
Caption: Supplementary material 2 (XLSX 6239 kb)
Genes (8): CEBPB, CD59, IRAK2, CLMN, COLEC12, IFITM1, RGS20, CORO2B

Column: 204_2015_1658_MOESM2_ESM.xlsx-Suppl_Table_2_-_Sheet_4-Unnamed_118
Caption: Supplementary material 2 (XLSX 6239 kb)
Genes (8): PLA2G4A, GRIA1, TIPARP, TNFSF15, KCTD16, CLMN, GPR68, GAL

Column: 204_2015_1658_MOESM2_ESM.xlsx-Suppl_Table_2_-_Sheet_4-Unnamed_119
Caption: Supplementary material 2 (XLSX 6239 kb)
Genes (6): IFIT3, CBS, VLDLR, SSH1, CMKLR2, TNFSF15

Column: 204_2015_1658_MOESM2_ESM.xlsx-Suppl_Table_2_-_Sheet_4-Unnamed_120
Caption: Supplementary material 2 (XLSX 6239 kb)
Genes (7): VEGFC, RPS6KA2, MT1E, KLF4, SSH1, PTHLH, IRAK2

Column: 204_2015_1658_MOESM2_ESM.xlsx-Suppl_Table_2_-_Sheet_4-Unnamed_121
Caption: Supplementary material 2 (XLSX 6239 kb)
Genes (7): RORA, DOCK2, KCTD16, IGFBP3, ITGA11, KLF4, MT1F

Column: 204_2015_1658_MOESM2_ESM.xlsx-Suppl_Table_2_-_Sheet_4-Unnamed_122
Caption: Supplementary material 2 (XLSX 6239 kb)
Genes (6): TENM4, NTN4, RGS20, GREM1, VEGFA, ITGA11

Column: 204_2015_1658_MOESM2_ESM.xlsx-Suppl_Table_2_-_Sheet_4-Unnamed_123
Caption: Supplementary material 2 (XLSX 6239 kb)
Genes (6): NTN4, ANGPTL4, CLIC5, PLA2G4A, PLAUR, RAB29

Column: 204_2015_1658_MOESM2_ESM.xlsx-Suppl_Table_2_-_Sheet_4-Unnamed_124
Caption: Supplementary material 2 (XLSX 6239 kb)
Genes (5): CHAC1, PAPPA2, PTPRO, DNER, ANGPTL4

Column: 204_2015_1658_MOESM2_ESM.xlsx-Suppl_Table_2_-_Sheet_4-Unnamed_125
Caption: Supplementary material 2 (XLSX 6239 kb)
Genes (6): ADGRG1, AK5, DNER, NPAS2, PTHLH, CLDN11

Column: 204_2015_1658_MOESM2_ESM.xlsx-Suppl_Table_2_-_Sheet_4-Unnamed_126
Caption: Supplementary material 2 (XLSX 6239 kb)
Genes (6): CLDN11, SECTM1, XPOT, WFDC1, IL20RB, RORA

Column: 204_2015_1658_MOESM2_ESM.xlsx-Suppl_Table_2_-_Sheet_4-Unnamed_127
Caption: Supplementary material 2 (XLSX 6239 kb)
Genes (6): VEGFA, PENK, IL20RB, CD59, MT2A, DIRAS2

Column: 204_2015_1658_MOESM2_ESM.xlsx-Suppl_Table_2_-_Sheet_4-Unnamed_128
Caption: Supplementary material 2 (XLSX 6239 kb)
Genes (6): PLAUR, CD59, SLC7A1, IFITM1, CYTL1, UTS2B

Column: 204_2015_1658_MOESM2_ESM.xlsx-Suppl_Table_2_-_Sheet_4-Unnamed_129
Caption: Supplementary material 2 (XLSX 6239 kb)
Genes (6): AQP3, PTPRO, CEBPB, RGS17, GAL, EIF5A2

Column: 204_2015_1658_MOESM2_ESM.xlsx-Suppl_Table_2_-_Sheet_4-Unnamed_130
Caption: Supplementary material 2 (XLSX 6239 kb)
Genes (5): TIPARP, GREM2, UTS2B, CMKLR2, ADGRG1

Column: 204_2015_1658_MOESM2_ESM.xlsx-Suppl_Table_2_-_Sheet_4-Unnamed_131
Caption: Supplementary material 2 (XLSX 6239 kb)
Genes (5): CBS, XPOT, AQP3, MT1E, COLEC12

Column: 204_2015_1658_MOESM2_ESM.xlsx-Suppl_Table_2_-_Sheet_5-Unnamed_5
Caption: Supplementary material 2 (XLSX 6239 kb)
Genes (9): CNTN1, PTN, TFAP2B, TXNIP, MGP, ARHGDIB, BMP6, PDE1A, RGS5

Column: 204_2015_1658_MOESM2_ESM.xlsx-Suppl_Table_2_-_Sheet_5-Unnamed_6
Caption: Supplementary material 2 (XLSX 6239 kb)
Genes (15): MGP, ACTA2, GUCY1B1, CNTN1, FGF14, PTN, CTSK, GPM6B, PDE1A, TEK, RGS4, ASPM, IGFBP5, ARHGDIB, BMP6

Column: 204_2015_1658_MOESM2_ESM.xlsx-Suppl_Table_2_-_Sheet_5-Unnamed_7
Caption: Supplementary material 2 (XLSX 6239 kb)
Genes (17): CALD1, ASPM, DMP1, KIF11, GUCY1B1, BMP6, GPM6B, ARHGDIB, OSR2, THEMIS, IGFBP5, DCX, FGF14, SEMA3E, ENC1, PTGFR, MGP

Column: 204_2015_1658_MOESM2_ESM.xlsx-Suppl_Table_2_-_Sheet_5-Unnamed_8
Caption: Supplementary material 2 (XLSX 6239 kb)
Genes (18): KIF11, DMP1, SCN2B, TEK, GPM6B, ID1, GUCY1B1, PTN, TRIL, ACTA2, PDE1A, RGS5, BMP6, THEMIS, OSR2, NRGN, SCN4B, ARHGDIB

Column: 204_2015_1658_MOESM2_ESM.xlsx-Suppl_Table_2_-_Sheet_5-Unnamed_9
Caption: Supplementary material 2 (XLSX 6239 kb)
Genes (18): EGR3, TXNIP, GPM6B, TEK, ARHGDIB, THEMIS, ACTA2, IGF1, AMOT, BMP6, DMP1, PDE1A, PTN, SCN4B, DCX, DGKI, SCN2B, PRR4

Column: 204_2015_1658_MOESM2_ESM.xlsx-Suppl_Table_2_-_Sheet_5-Unnamed_10
Caption: Supplementary material 2 (XLSX 6239 kb)
Genes (18): DGKI, TXNIP, ID1, PDE1A, SCN4B, OSR2, SEMA3E, THEMIS, SPP1, ACTA2, ENC1, TEK, RGCC, ENTPD1, MGP, IGF1, UNC5C, BMP6

Column: 204_2015_1658_MOESM2_ESM.xlsx-Suppl_Table_2_-_Sheet_5-Unnamed_11
Caption: Supplementary material 2 (XLSX 6239 kb)
Genes (18): MGP, CRYM, SPP1, DGKI, IGF1, TEK, TXNIP, ACTA2, EGR3, IGFBP5, SCN2B, OSR2, THEMIS, LAMA4, ID1, ENTPD1, ENC1, GPM6B

Column: 204_2015_1658_MOESM2_ESM.xlsx-Suppl_Table_2_-_Sheet_5-Unnamed_12
Caption: Supplementary material 2 (XLSX 6239 kb)
Genes (19): MGP, EGR3, IGFBP5, OSR2, PDE3A, SEMA3E, SPARCL1, BMP6, DMP1, JAG1, ENTPD1, SCN4B, ENC1, GBP1, PTN, DCX, TXNIP, IGF1, ADAM22

Column: 204_2015_1658_MOESM2_ESM.xlsx-Suppl_Table_2_-_Sheet_5-Unnamed_13
Caption: Supplementary material 2 (XLSX 6239 kb)
Genes (16): MEOX2, ID1, IGFBP5, TXNIP, LAMA2, JAM2, CALD1, GPM6B, RPE65, PDE3A, NRGN, UNC5C, ENC1, CCDC88A, ACTA2, IGF1

Column: 204_2015_1658_MOESM2_ESM.xlsx-Suppl_Table_2_-_Sheet_5-Unnamed_14
Caption: Supplementary material 2 (XLSX 6239 kb)
Genes (19): RGS4, ID1, GUCY1A1, NRGN, MAP2K6, JAM2, GBP1, MGP, JAG1, DCX, RGCC, TXNIP, ENC1, SEMA3E, AMOT, TEK, EGR3, CALD1, SPP1

Column: 204_2015_1658_MOESM2_ESM.xlsx-Suppl_Table_2_-_Sheet_5-Unnamed_15
Caption: Supplementary material 2 (XLSX 6239 kb)
Genes (19): ENC1, IGF1, CALD1, EPHA4, DCX, GBP1, OSR2, IGFBP5, JAM2, AMOT, GUCY1A1, MGP, CTSK, LAMA4, COL3A1, BMP6, RPE65, GPM6B, JAG1

Column: 204_2015_1658_MOESM2_ESM.xlsx-Suppl_Table_2_-_Sheet_5-Unnamed_16
Caption: Supplementary material 2 (XLSX 6239 kb)
Genes (19): CTSK, MAP2K6, IGF1, GPM6B, GBP1, CRYAB, PDE3A, UNC5C, COL3A1, SPP1, CAPN6, GUCY1B1, COL14A1, MGP, AMOT, EGR3, JAG1, IGFBP5, CALD1

Column: 204_2015_1658_MOESM2_ESM.xlsx-Suppl_Table_2_-_Sheet_5-Unnamed_17
Caption: Supplementary material 2 (XLSX 6239 kb)
Genes (19): ADAM22, IGF1, MGP, PLCB4, MEOX2, CRYAB, EGR3, LAMA4, IGFBP5, MAP2K6, ADGRG2, GBP1, CAPN6, GUCY1B1, JAM2, TEK, SPP1, GPM6B, BMP6

Column: 204_2015_1658_MOESM2_ESM.xlsx-Suppl_Table_2_-_Sheet_5-Unnamed_18
Caption: Supplementary material 2 (XLSX 6239 kb)
Genes (18): CAPN6, CTSK, GUCY1B1, BMP6, DIO2, UNC5C, MGP, OSR2, SPP1, IGFBP5, TNN, LAMA4, PTN, TEK, NRGN, EGR3, GUCY1A1, SEMA3E

Column: 204_2015_1658_MOESM2_ESM.xlsx-Suppl_Table_2_-_Sheet_5-Unnamed_19
Caption: Supplementary material 2 (XLSX 6239 kb)
Genes (21): TEK, DIO2, BMP6, CTSK, IGFBP5, LAMA4, IGF1, PLP1, LAMA2, GUCY1B1, AMOT, RGS4, KIF11, CAPN6, PLCB4, TNN, NRGN, COL3A1, MEOX2, RPE65, UNC5C

Column: 204_2015_1658_MOESM2_ESM.xlsx-Suppl_Table_2_-_Sheet_5-Unnamed_20
Caption: Supplementary material 2 (XLSX 6239 kb)
Genes (20): LAMA2, KIF11, IGFBP5, TEK, DCX, MEOX2, ADAM22, GUCY1B1, DGKI, TNC, SPP1, OSR2, DMP1, RGCC, UNC5C, PLCB4, CAPN6, TLL2, IGF1, NRGN

Column: 204_2015_1658_MOESM2_ESM.xlsx-Suppl_Table_2_-_Sheet_5-Unnamed_21
Caption: Supplementary material 2 (XLSX 6239 kb)
Genes (18): BCL11A, TRIL, MEOX2, PLCB4, EPHA4, LAMA2, ID1, TNN, PLP1, TEK, NRGN, SEMA3E, DIO2, PRR4, RGCC, IGFBP5, DCX, RGS4

Column: 204_2015_1658_MOESM2_ESM.xlsx-Suppl_Table_2_-_Sheet_5-Unnamed_22
Caption: Supplementary material 2 (XLSX 6239 kb)
Genes (15): PRR4, JAG1, LAMA2, TRIL, RGCC, RGS4, TEK, ADAM22, RPE65, SEMA3E, EPHA4, GUCY1B1, KIF11, JAM2, NRGN

Column: 204_2015_1658_MOESM2_ESM.xlsx-Suppl_Table_2_-_Sheet_5-Unnamed_23
Caption: Supplementary material 2 (XLSX 6239 kb)
Genes (17): MAP2K6, RGCC, BCL11A, DMP1, SEMA3E, ECSCR, RGS4, ID1, RPE65, LAMA2, DCX, PCDH20, GPM6B, PLCB4, ASPM, TNN, TRIL

Column: 204_2015_1658_MOESM2_ESM.xlsx-Suppl_Table_2_-_Sheet_5-Unnamed_24
Caption: Supplementary material 2 (XLSX 6239 kb)
Genes (19): JAM2, CRYM, NRGN, CCDC88A, TRPA1, LAMA2, ID1, TLL2, BCL11A, COL3A1, RPE65, CRYAB, ADGRG2, JAG1, EPHA4, DMP1, TRIL, KIF11, DCX

Column: 204_2015_1658_MOESM2_ESM.xlsx-Suppl_Table_2_-_Sheet_5-Unnamed_25
Caption: Supplementary material 2 (XLSX 6239 kb)
Genes (18): FGF14, EPHA4, PCSK9, PTN, TNC, DMP1, RGS4, ID1, TRIL, BMP6, AMOT, CRYM, TLL2, ASPM, JAG1, EGR3, ABCA8, BCL11A

Column: 204_2015_1658_MOESM2_ESM.xlsx-Suppl_Table_2_-_Sheet_5-Unnamed_26
Caption: Supplementary material 2 (XLSX 6239 kb)
Genes (14): IGF1, JAG1, KIF11, DCX, PDE3A, ID1, TEK, FGF14, GZMA, ADGRG2, GPM6B, COL3A1, BMP6, DMP1

Column: 204_2015_1658_MOESM2_ESM.xlsx-Suppl_Table_2_-_Sheet_5-Unnamed_27
Caption: Supplementary material 2 (XLSX 6239 kb)
Genes (20): GPM6B, CRYAB, GUCY1A1, DGKI, CRYM, TRIL, UNC5C, ASPM, EPHA4, MAP2K6, DCX, EGR3, TEK, ID1, PLP1, GZMA, CCDC88A, ABCA8, JAG1, SPP1

Column: 204_2015_1658_MOESM2_ESM.xlsx-Suppl_Table_2_-_Sheet_5-Unnamed_28
Caption: Supplementary material 2 (XLSX 6239 kb)
Genes (19): PDE7B, SOSTDC1, ADGRG2, LAMA4, MEOX2, GPM6B, TRIL, DCX, JAG1, DGKI, CRYAB, CRYM, COL3A1, MAP2K6, PTN, ASPM, SEMA3E, BMP6, PCSK9

Column: 204_2015_1658_MOESM2_ESM.xlsx-Suppl_Table_2_-_Sheet_5-Unnamed_29
Caption: Supplementary material 2 (XLSX 6239 kb)
Genes (19): AMOT, GZMA, PRR4, PTN, PLP1, TEK, GRIN3A, CRYAB, SCN2B, RPE65, UNC5C, MAP2K6, ASPM, SEMA3E, OSR2, GPM6B, EGR3, ADGRG2, AKAP5

Column: 204_2015_1658_MOESM2_ESM.xlsx-Suppl_Table_2_-_Sheet_5-Unnamed_30
Caption: Supplementary material 2 (XLSX 6239 kb)
Genes (20): AMOT, ID1, ADGRG2, GRIN3A, COL3A1, GZMA, SCN4B, DGKI, CRYAB, IGF1, BMP6, LAMA2, EGR3, PTN, MEOX2, MAP2K6, TRIL, ADAM22, TNC, RPE65

Column: 204_2015_1658_MOESM2_ESM.xlsx-Suppl_Table_2_-_Sheet_5-Unnamed_31
Caption: Supplementary material 2 (XLSX 6239 kb)
Genes (18): TEK, SPP1, UNC5C, SCN2B, ID1, OSR2, CRYM, IGF1, RGCC, PTN, CCDC88A, AMOT, EGR3, JAG1, ADGRG2, SEMA3E, GRIN3A, BMP6

Column: 204_2015_1658_MOESM2_ESM.xlsx-Suppl_Table_2_-_Sheet_5-Unnamed_32
Caption: Supplementary material 2 (XLSX 6239 kb)
Genes (19): CRYAB, JAG1, BPI, SPP1, SCN4B, GZMA, IGF1, DGKI, MAP2K6, BMP6, TEK, EGR3, BCL11A, UNC5C, TNN, LAMA4, SCN2B, RPE65, AMOT

Column: 204_2015_1658_MOESM2_ESM.xlsx-Suppl_Table_2_-_Sheet_5-Unnamed_33
Caption: Supplementary material 2 (XLSX 6239 kb)
Genes (18): CRYAB, DGKI, ADGRG2, PTN, SPP1, TEK, IGF1, LAMA4, ENTPD1, GPM6B, LAMA2, UNC5C, PLP1, BMP6, CRYM, PCSK9, SEMA3E, TNC

Column: 204_2015_1658_MOESM2_ESM.xlsx-Suppl_Table_2_-_Sheet_5-Unnamed_34
Caption: Supplementary material 2 (XLSX 6239 kb)
Genes (18): SPP1, CCDC88A, TEK, TLL2, CRYAB, DGKI, LAMA4, SEMA3E, PTN, EGR3, ADAM22, RGCC, ASPM, MAP2K6, PLP1, UNC5C, AMOT, RPE65

Column: 204_2015_1658_MOESM2_ESM.xlsx-Suppl_Table_2_-_Sheet_5-Unnamed_35
Caption: Supplementary material 2 (XLSX 6239 kb)
Genes (17): RPE65, PLP1, DGKI, COL3A1, ADGRG2, ENTPD1, LAMA4, ADAM22, TEK, IGF1, AMOT, BMP6, SEMA3E, SOSTDC1, PTN, DMP1, BCL11A

Column: 204_2015_1658_MOESM2_ESM.xlsx-Suppl_Table_2_-_Sheet_5-Unnamed_36
Caption: Supplementary material 2 (XLSX 6239 kb)
Genes (16): EGR3, UNC5C, ADAM22, TLL2, AMOT, IGF1, SEMA3E, DGKI, SOSTDC1, ID1, RPE65, OSR2, PLP1, TNC, ENTPD1, EPHA4

Column: 204_2015_1658_MOESM2_ESM.xlsx-Suppl_Table_2_-_Sheet_5-Unnamed_37
Caption: Supplementary material 2 (XLSX 6239 kb)
Genes (14): BMP6, JAG1, PCSK9, RPE65, SEMA3E, DMP1, SPP1, SOSTDC1, TNN, ID1, IGF1, OSR2, TEK, ADAM22

Column: 204_2015_1658_MOESM2_ESM.xlsx-Suppl_Table_2_-_Sheet_5-Unnamed_38
Caption: Supplementary material 2 (XLSX 6239 kb)
Genes (13): LAMA2, ERG, DGKI, JAG1, RPE65, ID1, GPM6B, TNN, DMP1, PLP1, SOSTDC1, UNC5C, ECSCR

Column: 204_2015_1658_MOESM2_ESM.xlsx-Suppl_Table_2_-_Sheet_5-Unnamed_39
Caption: Supplementary material 2 (XLSX 6239 kb)
Genes (14): PCLAF, ADAM22, RGCC, CRYAB, PDE3A, TNN, JAG1, ENTPD1, MEOX2, SEMA3E, LAMA2, ERG, ID1, OSR2

Column: 204_2015_1658_MOESM2_ESM.xlsx-Suppl_Table_2_-_Sheet_5-Unnamed_40
Caption: Supplementary material 2 (XLSX 6239 kb)
Genes (13): RGCC, SOSTDC1, ARHGAP28, GPM6B, BCL11A, TNN, PTN, RPE65, TLL2, OSR2, MIA, JAG1, ASPM

Column: 204_2015_1658_MOESM2_ESM.xlsx-Suppl_Table_2_-_Sheet_5-Unnamed_41
Caption: Supplementary material 2 (XLSX 6239 kb)
Genes (12): CRYAB, DMP1, GPM6B, BCL11A, TNN, COL3A1, ENTPD1, LAMA2, TEK, AMOT, FGF14, ERG

Column: 204_2015_1658_MOESM2_ESM.xlsx-Suppl_Table_2_-_Sheet_5-Unnamed_42
Caption: Supplementary material 2 (XLSX 6239 kb)
Genes (13): GRIN3A, PTN, DGKI, ARHGEF26, ID1, IGF1, RGCC, FGF14, CRYAB, EPHA4, TNN, DMP1, LAMA2

Column: 204_2015_1658_MOESM2_ESM.xlsx-Suppl_Table_2_-_Sheet_5-Unnamed_43
Caption: Supplementary material 2 (XLSX 6239 kb)
Genes (12): SPP1, SEMA3E, EPHA4, TNC, BCL11A, PCSK9, PTN, LAMA2, ID1, AMOT, JAG1, RGCC

Column: 204_2015_1658_MOESM2_ESM.xlsx-Suppl_Table_2_-_Sheet_5-Unnamed_44
Caption: Supplementary material 2 (XLSX 6239 kb)
Genes (13): LAMA4, ECSCR, IGF1, FGF14, GPM6B, JAG1, RPE65, PCSK9, CCDC88A, PLP1, AMOT, ARHGAP28, BCL11A

Column: 204_2015_1658_MOESM2_ESM.xlsx-Suppl_Table_2_-_Sheet_5-Unnamed_45
Caption: Supplementary material 2 (XLSX 6239 kb)
Genes (12): ASPM, IGF1, ECSCR, SPP1, PCLAF, ENTPD1, FGF14, GPM6B, EPHA4, CRYAB, PLP1, PDE3A

Column: 204_2015_1658_MOESM2_ESM.xlsx-Suppl_Table_2_-_Sheet_5-Unnamed_46
Caption: Supplementary material 2 (XLSX 6239 kb)
Genes (13): PTN, ECRG4, LAMA4, C1R, TLL2, ARHGEF26, CRYAB, RAB27B, ADAM22, PDE3A, COL3A1, PCSK9, SPP1

Column: 204_2015_1658_MOESM2_ESM.xlsx-Suppl_Table_2_-_Sheet_5-Unnamed_47
Caption: Supplementary material 2 (XLSX 6239 kb)
Genes (13): AMOT, LAMA4, ARHGEF26, ECSCR, GRIN3A, EPHA4, DMP1, SOSTDC1, ASPM, PLP1, ADAM22, PTN, GUCY1A1

Column: 204_2015_1658_MOESM2_ESM.xlsx-Suppl_Table_2_-_Sheet_5-Unnamed_48
Caption: Supplementary material 2 (XLSX 6239 kb)
Genes (14): SCN2B, PDE7B, PLP1, EPHA4, IGF1, ID1, PCSK9, SOSTDC1, ST6GAL2, AMOT, ERG, ADAM22, PCLAF, COL3A1

Column: 204_2015_1658_MOESM2_ESM.xlsx-Suppl_Table_2_-_Sheet_5-Unnamed_49
Caption: Supplementary material 2 (XLSX 6239 kb)
Genes (15): GRIN3A, ASPM, AKAP5, PDE3A, SOSTDC1, PCSK9, ADAM22, SPP1, OSR2, IGF1, JAG1, ECSCR, TNC, ERG, PCLAF

Column: 204_2015_1658_MOESM2_ESM.xlsx-Suppl_Table_2_-_Sheet_5-Unnamed_50
Caption: Supplementary material 2 (XLSX 6239 kb)
Genes (13): ASPM, ERG, TNN, COL3A1, RAB27B, GPM6B, SCN2B, PDE3A, SPP1, SOSTDC1, CCDC88A, C1R, LAMA4

Column: 204_2015_1658_MOESM2_ESM.xlsx-Suppl_Table_2_-_Sheet_5-Unnamed_51
Caption: Supplementary material 2 (XLSX 6239 kb)
Genes (13): GUCY1A1, RAB27B, ADAM22, ST6GAL2, GRIN3A, TNC, CRYAB, LAMA2, COL3A1, ERG, LAMA4, OSR2, PLP1

Column: 204_2015_1658_MOESM2_ESM.xlsx-Suppl_Table_2_-_Sheet_5-Unnamed_52
Caption: Supplementary material 2 (XLSX 6239 kb)
Genes (13): CCDC88A, TNC, OSR2, ASPM, PDE7B, PCLAF, PTN, SOSTDC1, PLP1, TRPA1, TNN, GUCY1A1, SCN2B

Column: 204_2015_1658_MOESM2_ESM.xlsx-Suppl_Table_2_-_Sheet_5-Unnamed_53
Caption: Supplementary material 2 (XLSX 6239 kb)
Genes (12): PDE7B, PCLAF, AMOT, RGCC, COL3A1, TNN, LAMA2, ERG, AKAP5, TNC, CCDC88A, COL14A1

Column: 204_2015_1658_MOESM2_ESM.xlsx-Suppl_Table_2_-_Sheet_5-Unnamed_54
Caption: Supplementary material 2 (XLSX 6239 kb)
Genes (12): CCDC88A, ASPM, ADAM22, OSR2, C1R, BCL11A, IGF1, LAMA2, TRPA1, ARHGAP28, GRIN3A, AKAP5

Column: 204_2015_1658_MOESM2_ESM.xlsx-Suppl_Table_2_-_Sheet_5-Unnamed_55
Caption: Supplementary material 2 (XLSX 6239 kb)
Genes (9): COL3A1, FGF14, ASPM, SOSTDC1, RGCC, ADAM22, SPP1, SCN2B, TNN

Column: 204_2015_1658_MOESM2_ESM.xlsx-Suppl_Table_2_-_Sheet_5-Unnamed_56
Caption: Supplementary material 2 (XLSX 6239 kb)
Genes (11): ECRG4, SCN2B, EPHA4, SOSTDC1, COL3A1, ERG, OGN, BCL11A, LAMA2, LAMA4, TNC

Column: 204_2015_1658_MOESM2_ESM.xlsx-Suppl_Table_2_-_Sheet_5-Unnamed_57
Caption: Supplementary material 2 (XLSX 6239 kb)
Genes (11): SCN4B, BCL11A, ERG, RGCC, CCDC88A, OSR2, FGF14, PCSK9, TNC, PLP1, ARHGEF26

Column: 204_2015_1658_MOESM2_ESM.xlsx-Suppl_Table_2_-_Sheet_5-Unnamed_58
Caption: Supplementary material 2 (XLSX 6239 kb)
Genes (9): OSR2, OGN, TNN, ECSCR, NUSAP1, EPHA4, TNC, PCLAF, CCDC88A

Column: 204_2015_1658_MOESM2_ESM.xlsx-Suppl_Table_2_-_Sheet_5-Unnamed_59
Caption: Supplementary material 2 (XLSX 6239 kb)
Genes (8): CCDC88A, TNN, PCSK9, ARHGAP28, C1R, LAMA2, BCL11A, PDE3A

Column: 204_2015_1658_MOESM2_ESM.xlsx-Suppl_Table_2_-_Sheet_5-Unnamed_60
Caption: Supplementary material 2 (XLSX 6239 kb)
Genes (7): FGF14, COL14A1, RGCC, ECSCR, NUSAP1, LAMA2, ST6GAL2

Column: 204_2015_1658_MOESM2_ESM.xlsx-Suppl_Table_2_-_Sheet_5-Unnamed_61
Caption: Supplementary material 2 (XLSX 6239 kb)
Genes (7): RGCC, BCL11A, ARHGAP28, ADAM22, PDE3A, ECRG4, JAM2

Column: 204_2015_1658_MOESM2_ESM.xlsx-Suppl_Table_2_-_Sheet_5-Unnamed_62
Caption: Supplementary material 2 (XLSX 6239 kb)
Genes (8): NUSAP1, GUCY1A1, RAB27B, SOSTDC1, FGF14, ARHGEF26, ST6GAL2, OGN

Column: 204_2015_1658_MOESM2_ESM.xlsx-Suppl_Table_2_-_Sheet_5-Unnamed_63
Caption: Supplementary material 2 (XLSX 6239 kb)
Genes (7): PDE7B, ERG, ECRG4, ARHGAP28, BCL11A, JAM2, EPHA4

Column: 204_2015_1658_MOESM2_ESM.xlsx-Suppl_Table_2_-_Sheet_5-Unnamed_64
Caption: Supplementary material 2 (XLSX 6239 kb)
Genes (7): NUSAP1, OSR2, AKAP5, ARHGEF26, FGF14, GUCY1A1, PCSK9

Column: 204_2015_1658_MOESM2_ESM.xlsx-Suppl_Table_2_-_Sheet_5-Unnamed_65
Caption: Supplementary material 2 (XLSX 6239 kb)
Genes (7): PDE3A, TNN, ASPM, PDE7B, ARHGAP28, EPHA4, ECRG4

Column: 204_2015_1658_MOESM2_ESM.xlsx-Suppl_Table_2_-_Sheet_5-Unnamed_66
Caption: Supplementary material 2 (XLSX 6239 kb)
Genes (7): COL3A1, AKAP5, LAMA2, PCSK9, FGF14, ARHGEF26, RAB27B

Column: 204_2015_1658_MOESM2_ESM.xlsx-Suppl_Table_2_-_Sheet_5-Unnamed_67
Caption: Supplementary material 2 (XLSX 6239 kb)
Genes (7): PDE3A, GRIN3A, ASPM, TRPA1, JAM2, EPHA4, ECRG4

Column: 204_2015_1658_MOESM2_ESM.xlsx-Suppl_Table_2_-_Sheet_5-Unnamed_68
Caption: Supplementary material 2 (XLSX 6239 kb)
Genes (7): RGCC, COL3A1, SCN2B, GUCY1A1, ARHGEF26, RAB27B, PCSK9

Column: 204_2015_1658_MOESM2_ESM.xlsx-Suppl_Table_2_-_Sheet_5-Unnamed_69
Caption: Supplementary material 2 (XLSX 6239 kb)
Genes (7): SCN4B, ECSCR, EPHA4, GRIN3A, OGN, NFIA, JAM2

Column: 204_2015_1658_MOESM2_ESM.xlsx-Suppl_Table_2_-_Sheet_5-Unnamed_70
Caption: Supplementary material 2 (XLSX 6239 kb)
Genes (7): PDE7B, PCSK9, TNC, BCL11A, GUCY1A1, PDE3A, SCN2B

Column: 204_2015_1658_MOESM2_ESM.xlsx-Suppl_Table_2_-_Sheet_5-Unnamed_71
Caption: Supplementary material 2 (XLSX 6239 kb)
Genes (8): VMO1, PDE3A, TNC, RAB27B, CCDC88A, AKAP5, NFIA, NUSAP1

Column: 204_2015_1658_MOESM2_ESM.xlsx-Suppl_Table_2_-_Sheet_5-Unnamed_72
Caption: Supplementary material 2 (XLSX 6239 kb)
Genes (7): JAM2, SCN4B, ASPM, PDE7B, CCDC88A, RAB27B, ARHGAP28

Column: 204_2015_1658_MOESM2_ESM.xlsx-Suppl_Table_2_-_Sheet_5-Unnamed_73
Caption: Supplementary material 2 (XLSX 6239 kb)
Genes (7): AKAP5, GUCY1A1, COL3A1, FGF14, BPI, TNC, JAM2

Column: 204_2015_1658_MOESM2_ESM.xlsx-Suppl_Table_2_-_Sheet_5-Unnamed_74
Caption: Supplementary material 2 (XLSX 6239 kb)
Genes (6): PDE7B, ASPM, ECRG4, CSRNP3, GUCY1A1, CCDC88A

Column: 204_2015_1658_MOESM2_ESM.xlsx-Suppl_Table_2_-_Sheet_5-Unnamed_75
Caption: Supplementary material 2 (XLSX 6239 kb)
Genes (5): ARHGEF26, NFIA, COL3A1, AKAP5, SCN2B

Column: 204_2015_1658_MOESM2_ESM.xlsx-Suppl_Table_2_-_Sheet_5-Unnamed_76
Caption: Supplementary material 2 (XLSX 6239 kb)
Genes (6): PCDH20, SCN4B, GRIN3A, EPHA4, BPI, PDE7B

Column: 204_2015_1658_MOESM2_ESM.xlsx-Suppl_Table_2_-_Sheet_5-Unnamed_77
Caption: Supplementary material 2 (XLSX 6239 kb)
Genes (5): PCSK9, CSRNP3, AKAP5, ASPM, TNC

Column: 204_2015_1658_MOESM2_ESM.xlsx-Suppl_Table_2_-_Sheet_5-Unnamed_78
Caption: Supplementary material 2 (XLSX 6239 kb)
Genes (5): SCN2B, ECSCR, ASPM, COL3A1, CCDC88A

Column: 204_2015_1658_MOESM2_ESM.xlsx-Suppl_Table_2_-_Sheet_5-Unnamed_79
Caption: Supplementary material 2 (XLSX 6239 kb)
Genes (5): COL3A1, BPI, GRIN3A, PDE3A, SCN4B

Column: 204_2015_1658_MOESM2_ESM.xlsx-Suppl_Table_2_-_Sheet_6-Unnamed_5
Caption: Supplementary material 2 (XLSX 6239 kb)
Genes (26): SRGN, ITGA1, STMN2, DSP, LRRC32, THBS1, PAPPA, FLT1, IL7R, MYOCD, PTPRF, OXTR, HCN1, SERPINE1, SPOCD1, EDN1, TGFB2, KRT19, AKR1C3, JAG1, CD9, RAB3B, INHBA, DSG2, TGM2, CCN1

Column: 204_2015_1658_MOESM2_ESM.xlsx-Suppl_Table_2_-_Sheet_6-Unnamed_6
Caption: Supplementary material 2 (XLSX 6239 kb)
Genes (35): NPR3, INHBA, TGFB2, L1CAM, SCAF11, EDN1, IL7R, SRGN, FLT1, JAG1, HCN1, LRRC32, AKR1C3, TPM1, PAPPA, STMN2, PPP1R13L, PIK3C2A, MYOCD, CCN1, ANKRD1, CRYAB, THBS1, PLPPR4, TGFBR1, TGM2, CD9, CCN2, DSP, TLL1, RBM24, OXTR, SERPINE1, HBEGF, KRT19

Column: 204_2015_1658_MOESM2_ESM.xlsx-Suppl_Table_2_-_Sheet_6-Unnamed_7
Caption: Supplementary material 2 (XLSX 6239 kb)
Genes (39): SRGN, NPR3, TLL1, OXTR, HLA-DMA, CALD1, HBEGF, PAPPA, ANKRD1, CCN2, PTPRF, CRYAB, TNNT1, TPM1, RBM24, MYOCD, ABI3BP, LRRC32, FLT1, TGFBR1, FABP4, ITGA1, L1CAM, DSP, PPP1R13L, CCN1, THBS1, CD9, AKR1C3, JAG1, IL7R, INHBA, KRT19, TGFB2, TGM2, SERPINE1, CD274, STMN2, EDN1

Column: 204_2015_1658_MOESM2_ESM.xlsx-Suppl_Table_2_-_Sheet_6-Unnamed_8
Caption: Supplementary material 2 (XLSX 6239 kb)
Genes (42): SERPINE1, ANKRD1, KRT19, ITGA1, CCN1, PPP1R13L, CD9, TNNT1, COL4A6, PIK3C2A, DSP, ABI3BP, FLT1, THBS1, LRRC32, HLA-DMA, AKR1C3, HBEGF, TGM2, INHBA, L1CAM, MYOCD, JAG1, POLR3G, IL7R, TRPC6, SRGN, CRYAB, STMN2, PCSK1, EDN1, PELI1, TGFBR1, VMP1, EXPH5, OXTR, VIT, CCN2, FABP4, TPM1, TGFB2, CLDN1

Column: 204_2015_1658_MOESM2_ESM.xlsx-Suppl_Table_2_-_Sheet_6-Unnamed_9
Caption: Supplementary material 2 (XLSX 6239 kb)
Genes (38): IL7R, LRRC32, SRGN, MYOCD, CRYAB, CD9, TGM2, PPP1R13L, AKR1C3, FLT1, CCN1, CELSR3, TPM1, TGFBR1, CD274, HBEGF, INHBA, TNNT1, FABP4, HLA-DMA, EDN1, PLPPR4, TGFB2, OXTR, ITGA1, JAG1, SERPINE1, VIT, THBS1, EXPH5, CCN2, L1CAM, TRPC6, KRT19, STMN2, RBM24, VMP1, ANKRD1

Column: 204_2015_1658_MOESM2_ESM.xlsx-Suppl_Table_2_-_Sheet_6-Unnamed_10
Caption: Supplementary material 2 (XLSX 6239 kb)
Genes (38): JAG1, HBEGF, AKR1C3, MGARP, CCN1, POLR3G, THBS1, FABP4, PELI1, TGFBR1, OXTR, PCSK1, HLA-DMA, CCN2, TGM2, SRGN, FLT1, IL7R, RBM24, TPM1, EXPH5, ANKRD1, EDN1, ABI3BP, COL5A3, MYOCD, NPR3, CELSR3, CD274, VMP1, ITGA1, PPP1R13L, INHBA, L1CAM, KRT19, SERPINE1, CRYAB, TGFB2

Column: 204_2015_1658_MOESM2_ESM.xlsx-Suppl_Table_2_-_Sheet_6-Unnamed_11
Caption: Supplementary material 2 (XLSX 6239 kb)
Genes (43): IL7R, CCN2, TNNT1, FLT1, ANKRD1, HAS3, AKR1C3, VIT, EXPH5, NTN4, CALD1, PELI1, THBS1, EDN1, HBEGF, TGFB2, ITGA1, CD274, CCN1, L1CAM, PCSK1, CRYAB, FABP4, STMN2, CELSR3, RAB3B, CLDN1, POLR3G, TPM1, PPP1R13L, MYOCD, JAG1, SERPINE1, OXTR, INHBA, KRT19, COL4A6, TRPC6, RBM24, TGFBR1, UGCG, ABI3BP, LRRC32

Column: 204_2015_1658_MOESM2_ESM.xlsx-Suppl_Table_2_-_Sheet_6-Unnamed_12
Caption: Supplementary material 2 (XLSX 6239 kb)
Genes (35): MGARP, HBEGF, TGFB2, PIK3C2A, BEX1, FABP4, MYOCD, KRT19, CD274, AKR1C3, COL5A3, TPM1, HAS3, HLA-DMA, EDN1, LRRC32, ITGA1, TRPC6, OXTR, CRYAB, VIT, PCSK1, SERPINE1, EXPH5, ANKRD1, INHBA, CCN2, CCN1, SRGN, TGFBR1, L1CAM, JAG1, PELI1, PPP1R13L, FLT1

Column: 204_2015_1658_MOESM2_ESM.xlsx-Suppl_Table_2_-_Sheet_6-Unnamed_13
Caption: Supplementary material 2 (XLSX 6239 kb)
Genes (33): AKR1C3, TPM1, LRRC32, ANKRD1, L1CAM, COL5A3, HBEGF, BEX1, SRGN, PELI1, FLT1, TGFB2, RBM24, EDN1, JAG1, KRT19, CD274, CCN2, STMN2, OXTR, NTN4, PCDH10, SERPINE1, CELSR3, MGARP, MYOCD, TRPC6, CRYAB, NPR3, IL7R, INHBA, TGFBR1, PPP1R13L
